Paper: PMC7878886
Source: Rummagene, which extracts columns of genes from supplementary tables. Genes are given as human symbols even where the study used another organism, and not in the table's order.

Column: 41598_2021_Article_81015.nxml--Mutation
Genes (7): RARS2, ACAD9, BOLA3, TUFM, ECHS1, NDUFAF6, MPV17
